Paper: PMC7057698
Source: Rummagene, which extracts columns of genes from supplementary tables. Genes are given as human symbols even where the study used another organism, and not in the table's order.

Column: 12885_2020_6650_MOESM4_ESM.docx-0-Unnamed_0
Caption: all time points, gene expression of anti-apoptotic transcription factor BCL6 was slightly reduced after CX-**4**  Additional File 4: Table S3. Gene expression fold changes and p-values of all genes included in the BCR/PI3K/CK2 panel
Genes (177): CASP9, CSNK1A1, CALM2, BAD, KRAS, CD22, IRS1, CAMK2A, MDM2, CBL, CALM3, USP7, NRAS, LYN, IL7, JAK1, GSK3B, EGFR, BLK, STAT3, BCL2L11, MAPKAP1, PTK2B, MAP2K7, CSNK2A2, PRKCB, ERBB3, PIP5K1A, ATF2, STAT5B, PIK3CB, CR2, PIP5K1B, PIK3R1, RAC2, AKT1S1, SOS1, PLCG2, PIK3CD, FOXO3, IL7R, CD19, PRKCA, GAB2, HCLS1, VAV1, VAV2, MEF2D, IKBKG, PRKCD, FYN, IKBKB, FOXO4, NF1, MAP2K1, MAPK3, TEC, TYK2, STAT2, CDC42, MAX, ARAF, NFKB1, MAP2K2, GRB2, JAK3, EGF, CREB1, BID, PIK3CG, E2F3, KLF11, SMAD3, CHUK, CDKN1A, RPS6KB1, IL2RA, EIF4EBP1, DEPTOR, MAP3K7, NFATC2, CDH1, STAT6, JAK2, PIK3AP1, PRKCZ, CALM1, RELA, AKT2, SPRY2, PSEN2, IRF4, PRKCE, BCL10, CRK, RAF1, RPS6KA3, CD81, STAT4, MAP4K1, MAP2K5, GTF2I, BCL2L1, CDKN1B, SMAD2, MAP2K4, SH3BP2, MAPK8, ILF2, MAPK9, RICTOR, CCND1, LAT2, NFKBIA, SYK, NFATC3, PTEN, NCK1, BCL6, TP53, CASZ1, PDPK1, ELK1, PDK1, MALT1, BCL2, SMAD4, RPTOR, MLST8, PTPN6, RAC1, HIF1A, CARD11, REL, PTPRC, PLCG1, INPP5D, PTPN18, PRR5L, PTPN11, ETS1, BLNK, GAB1, TGFB2, SHC1, CRKL, MAP2K6, GSK3A, AKT1, PIK3CA, MEF2C, CD79A, AKT3, MAP2K3, DAPP1, RASGRP3, MAPK14, ERBB2, FOXO1, IL2RG, BTK, MAPK1, PRR5, RPS6KA1, RAPGEF1, CD79B, PIP5K1C, STAT5A, VEGFA, JUN, CSNK2B, MTOR, LCK, STAT1, MAPK4, BRAF, HRAS

Column: 12885_2020_6650_MOESM3_ESM.docx-0-Gene
Caption: (Fold changes − 1.17, − 1.15 and − 1.11 compared to controls at d10, d1**3**)  Additional File 3: Table S2. Gene expression fold changes of genes involved in apoptotic processes
Genes (15): BCL2, IKBKB, BAD, TP53, RELA, BCL2L1, NFKB1, CHUK, BCL6, BID, CASP9, IKBKG, NFKBIA, MDM2, BCL2L11
